Paper: PMC9561321 (part 1 of 2)
Source: Rummagene, which extracts columns of genes from supplementary tables. Genes are given as human symbols even where the study used another organism, and not in the table's order.

Column: 432_2022_4285_MOESM1_ESM.xlsx-Sheet1-Table_S1_Summary_of_immune_genes_collections
Caption: Supplementary file1 (XLSX 42 KB)
Genes (2387): A2M, ABCB1, ABCB4, ABCB9, ABCC4, ABCF1, ABL1, ABTB3, ACAP1, ACHE, ACKR1, ACKR2, ACKR3, ACKR4, ACO1, ACP5, ACSL1, ACTA1, ACTG1, ACVR1B, ACVR1C, ACVR2A, ACVR2B, ACVRL1, ADA, ADA2, ADAM28, ADAMDEC1, ADAMTS3, ADAR, ADCYAP1R1, ADGRE1, ADGRE2, ADGRE3, ADGRG3, ADIPOQ, ADIPOR1, ADIPOR2, ADM, ADM2, ADORA3, ADRB1, ADRB2, ADRM1, AEN, AFF3, AGER, AGRP, AGT, AGTR1, AGTR2, AGTRAP, AHNAK, AHR, AICDA, AIF1, AIM2, AIMP1, AIRE, AKT1, AKT2, AKT3, ALAS1, ALB, ALOX15, ALOX5, ALPK1, AMBN, AMELX, AMH, AMHR2, AMPD1, ANGPT1, ANGPT4, ANGPTL1, ANGPTL2, ANGPTL3, ANGPTL4, ANGPTL5, ANGPTL6, ANGPTL7, ANKRD55, ANLN, ANOS1, ANPEP, ANXA6, AOAH, AP3B1, APBB1IP, APLN, APLNR, APOBEC3A, APOBEC3C, APOBEC3F, APOBEC3G, APOBEC3H, APOD, APOH, APOL1, APOL3, APOL6, APOM, APP, AQP9, AR, ARAF, AREG, ARG1, ARG2, ARHGAP15, ARHGAP22, ARHGAP25, ARHGAP45, ARHGAP9, ARHGDIB, ARRB1, ARRB2, ARRDC4, ARTN, ASGR1, ASGR2, ASPM, ATG10, ATG12, ATG16L1, ATG5, ATG7, ATM, ATP8B4, AURKA, AURKB, AVP, AVPR1A, AVPR1B, AVPR2, AZGP1, AZU1, B2M, B3GAT1, B3GNT5, BACH2, BANK1, BARX2, BASP1, BATF, BATF2, BATF3, BAX, BCAP31, BCL10, BCL11A, BCL11B, BCL2, BCL2A1, BCL2L11, BCL3, BCL6, BCL7A, BCOR, BDNF, BECN1, BEND5, BFSP1, BHLHE41, BICDL1, BID, BIN2, BIRC3, BIRC5, BLK, BLNK, BMP1, BMP10, BMP15, BMP2, BMP2K, BMP3, BMP4, BMP5, BMP6, BMP7, BMP8A, BMP8B, BMPR1A, BMPR1B, BMPR2, BPGM, BPHL, BPI, BPIFA1, BPIFA2, BPIFA3, BPIFB1, BPIFB2, BPIFB3, BPIFB4, BPIFB6, BPIFC, BRAF, BRD8, BRSK2, BST1, BST2, BTC, BTK, BTLA, BTNL8, BUB1, BUB1B, C1QA, C1QB, C1QBP, C1R, C1S, C1orf162, C1orf54, C2, C3, C3AR1, C4A, C4B, C4BPA, C5, C5AR1, C5AR2, C6, C7, C8A, C8B, C8G, C9, CA8, CACNA2D3, CACYBP, CALCA, CALCB, CALCR, CALCRL, CALHM6, CALR, CAMK4, CAMP, CANX, CAPG, CARD11, CARD9, CASP1, CASP10, CASP2, CASP3, CASP5, CASP8, CAT, CBL, CBLB, CBLC, CCDC102B, CCDC88A, CCK, CCL1, CCL11, CCL13, CCL14, CCL15, CCL16, CCL17, CCL18, CCL19, CCL2, CCL20, CCL21, CCL22, CCL23, CCL24, CCL25, CCL26, CCL27, CCL28, CCL3, CCL3L1, CCL3L3, CCL4, CCL4L1, CCL4L2, CCL5, CCL7, CCL8, CCN1, CCN2, CCN3, CCNA2, CCNB1, CCNB2, CCND2, CCND3, CCNE2, CCR1, CCR10, CCR2, CCR3, CCR4, CCR5, CCR6, CCR7, CCR8, CCR9, CCRL2, CD14, CD160, CD163, CD164, CD180, CD19, CD1A, CD1B, CD1C, CD1D, CD1E, CD2, CD200, CD209, CD22, CD226, CD24, CD244, CD247, CD27, CD274, CD276, CD28, CD300A, CD300LF, CD320, CD33, CD34, CD36, CD37, CD38, CD3D, CD3E, CD3G, CD4, CD40, CD40LG, CD44, CD46, CD48, CD5, CD52, CD53, CD55, CD58, CD59, CD6, CD68, CD69, CD7, CD70, CD72, CD74, CD79A, CD79B, CD80, CD81, CD82, CD83, CD86, CD8A, CD8B, CD9, CD93, CD96, CD99, CDA, CDC20, CDC25A, CDC42, CDC6, CDCA2, CDCA3, CDCA5, CDCA7, CDCA8, CDH1, CDH12, CDH5, CDHR1, CDK1, CDK4, CDK6, CDKN1A, CDKN3, CDNF, CDR2, CDT1, CEACAM1, CEACAM3, CEACAM6, CEACAM8, CEBPB, CELA1, CEMP1, CENPA, CENPE, CENPF, CENPL, CEP19, CEP55, CER1, CETP, CFB, CFD, CFH, CFI, CFLAR, CFP, CGA, CGB1, CGB2, CGB3, CGB5, CGB7, CGB8, CHGA, CHGB, CHI3L1, CHI3L2, CHIT1, CHP1, CHP2, CHRM3, CHST15, CHST7, CHUK, CIITA, CISH, CKLF, CKS1B, CLC, CLCF1, CLDN4, CLEC10A, CLEC11A, CLEC12A, CLEC2D, CLEC4A, CLEC4E, CLEC4M, CLEC5A, CLEC6A, CLEC7A, CLIC2, CLU, CMA1, CMKLR1, CMKLR2, CMPK2, CMTM1, CMTM2, CMTM3, CMTM4, CMTM5, CMTM6, CMTM7, CMTM8, CNTF, CNTFR, COL8A2, COLEC10, COLEC12, COLQ, CORO1A, CORT, CPA3, CPNE5, CPNE8, CPVL, CR1, CR2, CRABP1, CRABP2, CRADD, CREB1, CREB5, CREM, CRH, CRHR1, CRHR2, CRIM1, CRIPTO, CRIPTO3, CRISP3, CRLF1, CRLF2, CRLF3, CRP, CRTAM, CRYBB1, CSF1, CSF1R, CSF2, CSF2RA, CSF2RB, CSF3, CSF3R, CSH1, CSH2, CSHL1, CSK, CSPG5, CSRP1, CST4, CST7, CTF1, CTLA4, CTNNB1, CTSB, CTSC, CTSD, CTSE, CTSG, CTSL, CTSS, CTSW, CUL9, CX3CL1, CX3CR1, CXCL1, CXCL10, CXCL11, CXCL12, CXCL13, CXCL14, CXCL16, CXCL17, CXCL2, CXCL3, CXCL5, CXCL6, CXCL8, CXCL9, CXCR1, CXCR2, CXCR3, CXCR4, CXCR5, CXCR6, CYBB, CYLD, CYP27A1, CYP27B1, CYSLTR1, CYSLTR2, CYTH4, CYTIP, DACH1, DAPK1, DAPK2, DAXX, DCD, DCK, DCSTAMP, DDX17, DDX60, DEFA1, DEFA1B, DEFA3, DEFA4, DEFA5, DEFA6, DEFB1, DEFB103A, DEFB103B, DEFB104A, DEFB104B, DEFB105A, DEFB105B, DEFB106A, DEFB106B, DEFB107A, DEFB107B, DEFB108B, DEFB110, DEFB112, DEFB113, DEFB114, DEFB115, DEFB116, DEFB118, DEFB119, DEFB121, DEFB123, DEFB124, DEFB125, DEFB126, DEFB127, DEFB128, DEFB129, DEFB130A, DEFB130B, DEFB131A, DEFB131B, DEFB132, DEFB134, DEFB135, DEFB136, DEFB4A, DEFB4B, DENND2D, DENND5A, DENND5B, DEPDC1, DEPDC1B, DEPDC5, DES, DGKA, DHRS11, DHX58, DKK1, DLGAP5, DLL4, DMBT1, DMXL2, DOCK10, DOCK2, DOCK8, DOK3, DONSON, DPEP2, DPP4, DPYD, DSC1, DSE, DTL, DTX3L, DUOX1, DUOX2, DUSP2, DUSP4, DYSF, E2F8, EAF2, EBF1, EBI3, ECD, ECPAS, ECT2, EDN1, EDN2, EDN3, EDNRA, EDNRB, EED, EEF1A1, EEF1B2, EEF1D, EEF1G, EFNA5, EGF, EGFR, EGR1, EGR2, EIF2AK2, EIF3D, EIF3E, EIF3F, EIF3G, EIF3H, EIF3K, ELANE, ELAPOR1, ELAVL1, ELN, ELOVL6, ELP1, EMILIN2, ENDOU, ENG, ENPP5, ENTPD1, EOMES, EPB41, EPGN, EPHA1, EPN2, EPO, EPOR, EPPIN, EPSTI1, ERAP1, ERAP2, EREG, ESM1, ESR1, ESR2, ESRRA, ESRRB, ESRRG, ETS1, ETV3, EVI2A, EVI2B, EZH2, F13A1, F2R, F2RL1, FABP12, FABP2, FABP3, FABP4, FABP5, FABP6, FABP7, FABP9, FADD, FAM124B, FAM174B, FAM3B, FAM3C, FAM3D, FANCI, FAS, FASLG, FAU, FBP1, FBXL8, FBXO5, FBXO6, FCAR, FCER1A, FCER1G, FCER2, FCGBP, FCGR1A, FCGR2A, FCGR2B, FCGR2C, FCGR3A, FCGR3B, FCGRT, FCMR, FCN1, FCN2, FCRL1, FCRL2, FCRL3, FCRL5, FCRLA, FES, FFAR2, FGA, FGD4, FGF1, FGF10, FGF11, FGF12, FGF13, FGF14, FGF16, FGF17, FGF18, FGF19, FGF2, FGF20, FGF21, FGF22, FGF23, FGF3, FGF4, FGF5, FGF6, FGF7, FGF8, FGF9, FGFR1, FGFR2, FGFR3, FGFR4, FGFRL1, FGL2, FGR, FIGNL2, FKBP5, FLI1, FLT1, FLT3, FLT3LG, FLT4, FLVCR2, FN1, FOS, FOSB, FOXM1, FOXP3, FPR1, FPR2, FPR3, FRK, FRMD4A, FRMD8, FSHB, FSHR, FURIN, FYB1, FYN, FZD2, FZD3, G6PD, GAB3, GAL, GAL3ST4, GALP, GALR1, GALR2, GALR3, GAPDH, GASK1B, GAST, GATA3, GBP1, GBP2, GBP4, GBP5, GCA, GCG, GCGR, GDF1, GDF10, GDF11, GDF15, GDF2, GDF3, GDF5, GDF6, GDF7, GDF9, GDNF, GFAP, GFI1, GGT5, GGTA1, GH1, GH2, GHR, GHRH, GHRHR, GHRL, GHSR, GIMAP1, GIMAP2, GIMAP4, GIMAP5, GIMAP6, GIMAP7, GINS1, GINS2, GIP, GIPR, GKN1, GLP1R, GLP2R, GLT1D1, GMFB, GMFG, GMNN, GNAI1, GNG2, GNG7, GNLY, GNRH1, GNRH2, GNRHR, GNS, GP1BB, GPC4, GPER1, GPHA2, GPHB5, GPI, GPNMB, GPR132, GPR17, GPR171, GPR18, GPR183, GPR19, GPR25, GPR32, GPR33, GPR65, GRAP2, GRB2, GREM1, GREM2, GRK2, GRN, GRP, GSK3B, GSTT1, GUCA2A, GUSB, GYPE, GZMA, GZMB, GZMH, GZMK, GZMM, H2AC8, HAL, HAMP, HAVCR2, HBEGF, HCAR3, HCK, HCST, HDAC1, HDC, HDGF, HDGFL3, HELZ2, HERC5, HERC6, HESX1, HFE, HGF, HHEX, HIC1, HIP1, HJURP, HJV, HK3, HLA-A, HLA-B, HLA-C, HLA-DMA, HLA-DMB, HLA-DOA, HLA-DOB, HLA-DPA1, HLA-DPB1, HLA-DQA1, HLA-DQA2, HLA-DQB1, HLA-DRA, HLA-DRB1, HLA-DRB3, HLA-DRB4, HLA-DRB5, HLA-E, HLA-F, HLA-G, HMGB1, HMGB3, HMMR, HMOX1, HNF4A, HNF4G, HNMT, HOXA1, HPGDS, HPRT1, HPSE, HRAS, HRG, HRH1, HSH2D, HSP90AA1, HSP90AB1, HSPA1A, HSPA1B, HSPA1L, HSPA2, HSPA4, HSPA5, HSPA6, HSPA8, HTN1, HTN3, HTR1A, HTR2B, HTR3A, HTR3B, HTR3C, HTR3D, HTR3E, HVCN1, IAPP, ICA1, ICAM1, ICAM2, ICAM3, ICAM4, ICAM5, ICOS, ICOSLG, IDO1, IFI16, IFI30, IFI35, IFI44, IFI44L, IFI6, IFIH1, IFIT1, IFIT2, IFIT3, IFIT5, IFITM1, IFITM2, IFNA1, IFNA10, IFNA13, IFNA14, IFNA16, IFNA17, IFNA2, IFNA21, IFNA4, IFNA5, IFNA6, IFNA7, IFNA8, IFNAR1, IFNAR2, IFNB1, IFNE, IFNG, IFNGR1, IFNGR2, IFNK, IFNL1, IFNL2, IFNL3, IFNLR1, IFNW1, IGF1, IGF1R, IGF2, IGF2R, IGH, IGK, IGL, IGSF6, IKBKB, IKBKE, IKBKG, IKZF1, IKZF2, IKZF3, IL10, IL10RA, IL10RB, IL11, IL11RA, IL12A, IL12B, IL12RB1, IL12RB2, IL13, IL13RA1, IL13RA2, IL15, IL15RA, IL16, IL17A, IL17B, IL17C, IL17D, IL17F, IL17RA, IL17RB, IL17RC, IL17RD, IL17RE, IL18, IL18R1, IL18RAP, IL19, IL1A, IL1B, IL1R1, IL1R2, IL1RAP, IL1RN, IL2, IL20, IL20RA, IL20RB, IL21, IL21R, IL22, IL22RA1, IL22RA2, IL23A, IL23R, IL24, IL25, IL26, IL27, IL27RA, IL2RA, IL2RB, IL2RG, IL3, IL31, IL31RA, IL32, IL33, IL33R, IL34, IL36A, IL36B, IL36G, IL36R, IL36RN, IL37, IL38, IL3RA, IL4, IL4R, IL5, IL5RA, IL6, IL6R, IL6ST, IL7, IL7R, IL9, IL9R, ILF3, ILK, INHA, INHBA, INHBB, INHBC, INHBE, INKA2, INPP5D, INS, INS-IGF2, INSL3, INSL4, INSL5, INSL6, INSR, IRAG2, IRAK1, IRAK2, IRAK3, IRAK4, IREB2, IRF1, IRF3, IRF4, IRF5, IRF7, IRF8, IRF9, IRGM, ISG15, ISG20, ISG20L2, ITGA2B, ITGA4, ITGA5, ITGA6, ITGAE, ITGAL, ITGAM, ITGAV, ITGAX, ITGB1, ITGB2, ITK, ITLN1, ITLN2, JAG1, JAG2, JAK1, JAK2, JAK3, JAML, JCHAIN, JUN, JUND, KCNA3, KCNE3, KCNG2, KCNH2, KCNJ2, KDR, KIAA0930, KIF11, KIF14, KIF15, KIF18B, KIF20A, KIF2C, KIF4A, KIR2DL1, KIR2DL2, KIR2DL3, KIR2DL4, KIR2DL5A, KIR2DS1, KIR2DS2, KIR2DS3, KIR2DS4, KIR2DS5, KIR3DL1, KIR3DL2, KIR3DL3, KIRREL1, KIT, KITLG, KL, KLHL28, KLHL6, KLKB1, KLRB1, KLRC1, KLRC2, KLRC3, KLRC4, KLRD1, KLRF1, KLRF2, KLRG1, KLRG2, KLRK1, KMO, KNG1, KNL1, KRAS, KYNU, LACRT, LAG3, LAIR1, LAIR2, LALBA, LAMP3, LANCL1, LAP3, LAPTM5, LAT, LBP, LCK, LCN1, LCN10, LCN12, LCN15, LCN2, LCN6, LCN8, LCN9, LCNL1, LCP1, LCP2, LEAP2, LECT2, LEF1, LEFTY1, LEFTY2, LEP, LEPR, LGALS3, LGMN, LGR4, LGR5, LGR6, LHB, LHCGR, LIF, LIFR, LILRA1, LILRA2, LILRA3, LILRA4, LILRA5, LILRA6, LILRB1, LILRB2, LILRB3, LILRB4, LILRB5, LIME1, LIMK2, LIMS1, LIPA, LITAF, LMBR1, LMBR1L, LOC102723407, LOC102724971, LPA, LPCAT2, LRP1, LRRC25, LRRK2, LRRN3, LRSAM1, LST1, LTA, LTB, LTB4R, LTB4R2, LTBP1, LTBP2, LTBP3, LTBP4, LTBR, LTC4S, LTF, LY86, LY9, LY96, LYN, LYZ, MACF1, MAD2L1, MAF, MAG, MAGEA11, MAK, MALT1, MAN1A1, MAN2B1, MANEA, MANF, MANSC1, MAP2K1, MAP2K2, MAP3K13, MAP3K14, MAP3K8, MAP4K1, MAP4K2, MAP4K4, MAP9, MAPK1, MAPK11, MAPK14, MAPK3, MAPK8, MAPKAPK2, MAPT, MARCHF1, MARCHF3, MARCO, MASP1, MASP2, MAST1, MAVS, MBL2, MBP, MC1R, MC2R, MC3R, MC4R, MCHR1, MCHR2, MCL1, MCM10, MCM2, MCM4, MCM6, MDK, MEFV, MELK, MEP1A, MET, METRNL, MFSD1, MGAM, MIA, MICA, MICAL3, MICB, MIF, MKI67, MLN, MLNR, MME, MMP12, MMP25, MMP9, MND1, MNDA, MOB3A, MPEG1, MPL, MPO, MR1, MRC1, MROH7, MS4A1, MS4A2, MS4A3, MS4A4A, MS4A6A, MS4A7, MSC, MSR1, MSTN, MTFR2, MTNR1A, MTNR1B, MUC1, MUC4, MUC5AC, MVB12B, MX1, MX2, MXD1, MYB, MYBL1, MYD88, MYDGF, MYO1F, MZB1, NAALADL1, NACA, NAMPT, NCAM1, NCAPG, NCAPG2, NCF1, NCF2, NCF4, NCK1, NCK2, NCKAP1L, NCOR2, NCR1, NCR2, NCR3, NDC80, NDFIP2, NDP, NDRG1, NEDD4, NEK2, NENF, NEO1, NFAM1, NFAT5, NFATC1, NFATC2, NFATC3, NFATC4, NFE2, NFIL3, NFKB1, NFKB2, NFKBIA, NFKBIB, NFKBIE, NFKBIZ, NFYA, NFYB, NFYC, NGF, NGFR, NIBAN3, NIPSNAP3B, NKG7, NLRC3, NLRP3, NLRX1, NMB, NMBR, NME8, NOD1, NOD2, NODAL, NOS1, NOS2, NOTCH1, NOTCH2, NOX1, NOX3, NOX4, NOX5, NPAS1, NPFF, NPIPB15, NPL, NPPA, NPPB, NPPC, NPR1, NPR3, NPY, NR0B1, NR0B2, NR1D1, NR1D2, NR1H2, NR1H3, NR1H4, NR1I2, NR1I3, NR2C1, NR2C2, NR2E1, NR2E3, NR2F1, NR2F2, NR2F6, NR3C1, NR3C2, NR4A1, NR4A2, NR4A3, NR5A1, NR5A2, NR6A1, NRAS, NRG1, NRG2, NRG3, NRG4, NRP1, NRP2, NRTN, NT5E, NTF3, NTF4, NTN3, NTRK1, NTS, NUDT6, NUF2, NUSAP1, OAS1, OAS2, OAS3, OASL, OAZ1, OBP2A, OBP2B, OGFR, OGN, OIP5, OLR1, OPRD1, OPRK1, OPRL1, OPRM1, ORC1, ORM1, ORM2, OSGIN1, OSM, OSMR, OSTN, OXT, OXTR, P2RX1, P2RX5, P2RY10, P2RY13, P2RY14, P2RY2, P3H2, PADI2, PADI4, PAEP, PAK1, PAK2, PAK3, PAK4, PAK5, PAK6, PAQR5, PARP10, PARP12, PARP14, PARP9, PARPBP, PARVG, PASK, PAX5, PAX7, PBK, PBX4, PBXIP1, PCDHA5, PCLAF, PCNA, PCSK1, PCSK2, PCSK5, PDCD1, PDCD1LG2, PDCD2, PDE4B, PDE4D, PDE6C, PDF, PDGFA, PDGFB, PDGFC, PDGFD, PDGFRA, PDGFRB, PDGFRL, PDIA2, PDIA3, PDK1, PDYN, PECAM1, PENK, PF4, PF4V1, PFDN5, PGAP1, PGC, PGF, PGGHG, PGLYRP1, PGLYRP2, PGLYRP3, PGLYRP4, PGR, PGRMC2, PHC2, PHF11, PHF21A, PI15, PI3, PIGR, PIK3CA, PIK3CB, PIK3CD, PIK3CG, PIK3IP1, PIK3R1, PIK3R2, PIK3R3, PIK3R5, PILRA, PKD2L2, PLA1A, PLA2G2A, PLA2G2E, PLA2G7, PLAAT4, PLAU, PLAUR, PLCG1, PLCG2, PLCH2, PLCXD2, PLEKHF1, PLEKHG3, PLEKHO2, PLK4, PLSCR1, PLTP, PLXDC2, PLXNA1, PLXNA2, PLXNA3, PLXNA4, PLXNB1, PLXNB2, PLXNB3, PLXNC1, PLXND1, PMCH, PML, PMP2, PNOC, POLE2, POLQ, POLR1B, POLR1G, POLR2A, POMC, POU2AF1, POU2F2, PPARA, PPARD, PPARG, PPBP, PPFIBP1, PPIA, PPP3CA, PPP3CB, PPP3CC, PPP3R1, PPP3R2, PPP4C, PPY, PRAM1, PRDM1, PRDX1, PRDX2, PREX1, PRF1, PRG2, PRKCA, PRKCB, PRKCD, PRKCG, PRKCH, PRKCQ, PRKX, PRL, PRLH, PRLHR, PRLR, PROC, PROCR, PROK1, PROK2, PRR5L, PRSS33, PRTN3, PSAP, PSG2, PSMB10, PSMB5, PSMB7, PSMB8, PSMB9, PSMC1, PSMC2, PSMC3, PSMC4, PSMC5, PSMC6, PSMD1, PSMD10, PSMD11, PSMD13, PSMD14, PSMD2, PSMD3, PSMD4, PSMD5, PSMD6, PSMD7, PSMD8, PSME1, PSME2, PSME3, PSPN, PSTPIP1, PTAFR, PTGDR, PTGDR2, PTGDS, PTGER1, PTGER2, PTGER3, PTGER4, PTGFR, PTGIR, PTGS2, PTH, PTH1R, PTH2, PTH2R, PTHLH, PTK2, PTK2B, PTN, PTPN11, PTPN2, PTPN22, PTPN6, PTPRC, PTPRCAP, PTPRG, PTTG1, PTX3, PVRIG, PYCARD, PYGL, PYHIN1, PYY, QPCT, QRFP, R3HDML, RAB27B, RAB30, RABEP1, RABEP2, RAC1, RAC2, RAC3, RACGAP1, RACK1, RAD51, RAD51AP1, RADX, RAET1E, RAET1G, RAET1L, RAF1, RAG1, RAG2, RALB, RALGPS2, RARA, RARB, RARG, RASA3, RASGEF1A, RASGRP1, RASGRP2, RASGRP3, RASSF4, RASSF5, RBP1, RBP2, RBP4, RBP5, RBP7, RCAN3, RCSD1, REG1A, REG3G, RELA, RELB, REN, RENBP, REPS2, RETN, RETNLB, RFX5, RFXANK, RFXAP, RGS1, RGS13, RGS18, RHOA, RHOG, RHOH, RIGI, RIPOR2, RLN1, RLN2, RLN3, RNASE2, RNASE3, RNASE6, RNASE7, RNASEL, RNF149, RNF213, ROBO1, ROBO2, ROBO3, RORA, RORB, RORC, RPL10, RPL10L, RPL11, RPL12, RPL13, RPL13A, RPL14, RPL15, RPL17, RPL18, RPL18A, RPL19, RPL21, RPL22, RPL23, RPL23A, RPL24, RPL27, RPL27A, RPL28, RPL29, RPL3, RPL30, RPL31, RPL32, RPL34, RPL35, RPL35A, RPL36A, RPL37, RPL37A, RPL38, RPL39, RPL4, RPL5, RPL6, RPL7, RPL7A, RPL8, RPL9, RPLP0, RPLP2, RPS10, RPS11, RPS13, RPS14, RPS15, RPS15A, RPS16, RPS17, RPS18, RPS19, RPS2, RPS20, RPS21, RPS23, RPS25, RPS27A, RPS28, RPS29, RPS3, RPS3A, RPS5, RPS6, RPS7, RPS8, RPS9, RPSA, RRM1, RRM2, RRP12, RRP9, RSAD2, RTKN2, RTP4, RTRAF, RUBCNL, RUMY3, RUNX1, RXFP1, RXFP2, RXFP3, RXRA, RXRB, RXRG, RYR1, S100A1, S100A10, S100A11, S100A12, S100A13, S100A14, S100A16, S100A2, S100A3, S100A5, S100A6, S100A7, S100A7A, S100A8, S100A9, S100B, S100G, S100P, S100Z, S1PR1, S1PR2, S1PR4, S1PR5, SAA1, SAA2, SAMD3, SAMD9, SAMD9L, SAMSN1, SASH3, SBDS, SCG2, SCGB3A1, SCML4, SCN9A, SCPEP1, SCT, SCTR, SDC1, SDC2, SDC3, SDC4, SDHA, SEC31B, SECTM1, SELE, SELL, SELPLG, SEM1, SEMA3A, SEMA3B, SEMA3C, SEMA3D, SEMA3E, SEMA3F, SEMA3G, SEMA4A, SEMA4B, SEMA4C, SEMA4D, SEMA4F, SEMA4G, SEMA5A, SEMA5B, SEMA6A, SEMA6B, SEMA6C, SEMA6D, SEMA7A, SEMG1, SEMG2, SEPTIN5, SEPTIN7, SEPTIN8, SERGEF, SERPINA1, SERPINA3, SERPIND1, SERPING1, SFTPA1, SFTPA2, SFTPD, SH2D1A, SH2D1B, SH3BP2, SHC1, SHC2, SHC3, SHC4, SHCBP1, SHFL, SHISA5, SIGIRR, SIGLEC1, SIGLEC10, SIK1, SIRPG, SIT1, SKA1, SKAP1, SKI, SKIC2, SLA, SLAMF1, SLAMF6, SLAMF7, SLAMF8, SLC10A2, SLC11A1, SLC12A1, SLC12A8, SLC15A2, SLC15A3, SLC22A17, SLC25A37, SLC29A3, SLC2A1, SLC2A6, SLC31A2, SLC40A1, SLC7A10, SLC7A7, SLCO2B1, SLCO4C1, SLCO5A1, SLIT1, SLIT2, SLPI, SLURP1, SMAD3, SMAD5, SMC2, SMPD3, SMPDL3B, SNRPD2, SNX10, SNX22, SOCS1, SOCS3, SOD1, SORT1, SOS1, SOS2, SP1, SP110, SP140, SPAG11A, SPAG11B, SPAG4, SPC25, SPI1, SPIB, SPINK5, SPOCK2, SPP1, SRC, SSH2, SST, SSTR1, SSTR2, SSTR5, SSX1, ST3GAL6, ST6GALNAC4, ST8SIA1, STAB2, STAP1, STAT1, STAT2, STAT3, STAT4, STAT5A, STAT5B, STAT6, STC1, STC2, STEAP4, STIL, STING1, STMN1, STXBP6, STYK1, SUSD6, SYK, SYTL1, SYTL2, SYTL3, TAC1, TACR1, TAFA1, TAFA2, TAFA3, TAFA4, TAFA5, TAGAP, TAL1, TANK, TAP1, TAP2, TAPBP, TAPBPL, TARP, TBC1D10C, TBC1D4, TBC1D8, TBK1, TBP, TBX21, TBXAS1, TC2N, TCF19, TCF4, TCF7, TCF7L2, TCHHL1, TCL1A, TEC, TEK, TENT5C, TEP1, TESPA1, TFEC, TFR2, TFRC, TG, TGFA, TGFB1, TGFB2, TGFB3, TGFBI, TGFBR1, TGFBR2, TGFBR3, TGM5, THBD, THBS1, THEMIS2, THPO, THRA, THRB, THY1, TICAM1, TIE1, TIGIT, TIMP2, TINAGL1, TIRAP, TK1, TK2, TKFC, TLR1, TLR10, TLR2, TLR3, TLR4, TLR5, TLR7, TLR8, TLR9, TM6SF1, TMEM107, TMEM140, TMEM154, TMEM156, TMEM200A, TMEM255A, TMPRSS6, TMSB10, TMSB15A, TMSB15B, TMSB4X, TMSB4Y, TNC, TNF, TNFAIP2, TNFAIP3, TNFAIP6, TNFRSF10A, TNFRSF10B, TNFRSF10C, TNFRSF10D, TNFRSF11A, TNFRSF11B, TNFRSF12A, TNFRSF13B, TNFRSF13C, TNFRSF14, TNFRSF17, TNFRSF18, TNFRSF19, TNFRSF1A, TNFRSF1B, TNFRSF21, TNFRSF25, TNFRSF4, TNFRSF6B, TNFRSF8, TNFRSF9, TNFSF10, TNFSF11, TNFSF12, TNFSF12-TNFSF13, TNFSF13, TNFSF13B, TNFSF14, TNFSF15, TNFSF18, TNFSF4, TNFSF8, TNFSF9, TNIP3, TOLLIP, TOP2A, TOP6BL, TOR2A, TP53, TPM2, TPP1, TPSAB1, TPT1, TPX2, TRA, TRAF1, TRAF2, TRAF3, TRAF3IP3, TRAF4, TRAF5, TRAF6, TRAFD1, TRAT1, TRD, TREM1, TREM2, TREML2, TRH, TRHR, TRIB2, TRIM21, TRIM22, TRIM27, TRIM5, TRIP13, TRPC4AP, TRPM4, TRPM6, TRPV2, TSHB, TSHR, TSHZ2, TSLP, TTC38, TTK, TUBB, TUBB3, TXK, TXLNA, TXNDC5, TYK2, TYMP, TYMS, TYR, TYROBP, UBASH3A, UBE2C, UBE2L3, UBE2L6, UBR1, UBXN1, UCN, UCN2, UCN3, UGT1A8, UGT2B17, UHRF1, ULBP1, ULBP2, ULBP3, UMODL1, UNC93B1, UPK3A, UPP1, USP18, USP6NL, UTS2, UTS2B, UXT, VAV1, VAV2, VAV3, VCAM1, VCAN, VDR, VEGFA, VEGFB, VEGFC, VEGFD, VGF, VILL, VIM, VIP, VIPR1, VIPR2, VNN1, VNN2, VPREB3, VSIG4, VSIR, VTN, WFDC2, WFIKKN1, WNT5A, WNT5B, WNT7A, XAF1, XBP1, XCL1, XCL2, XCR1, ZAP70, ZBP1, ZBTB10, ZBTB16, ZBTB32, ZC3H12D, ZC3HAV1, ZC3HAV1L, ZEB1, ZFP36L2, ZNF101, ZNF135, ZNF165, ZNF222, ZNF286A, ZNF324, ZNF442, ZNF528, ZNF595, ZNFX1, ZWILCH, ZWINT, ZYX

Column: 432_2022_4285_MOESM2_ESM.xlsx-Sheet1-Table_S2_Summary_of_immune_checkpoint_genes_collections
Caption: Supplementary file2 (XLSX 12 KB)
Genes (92): ADORA2A, BTLA, BTN2A1, BTN2A2, BTN3A1, BTNL2, BTNL3, BTNL9, CD160, CD200, CD200R1, CD209, CD226, CD244, CD27, CD274, CD276, CD28, CD40, CD40LG, CD44, CD47, CD48, CD70, CD80, CD86, CD96, CEACAM1, CTLA4, HAVCR2, HHLA2, HLA-A, HLA-B, HLA-C, HLA-DMA, HLA-DMB, HLA-DOA, HLA-DOB, HLA-DPA1, HLA-DPB1, HLA-DQA1, HLA-DQB1, HLA-DRA, HLA-DRB1, HLA-DRB3, HLA-DRB4, HLA-DRB5, HLA-E, HLA-F, HLA-G, ICOS, ICOSLG, IDO1, IDO2, KIR2DL1, KIR2DL2, KIR2DL3, KIR2DL4, KIR2DL5A, KIR2DL5B, KIR2DS1, KIR2DS2, KIR2DS3, KIR2DS4, KIR2DS5, KIR3DL1, KIR3DL2, KIR3DL3, KIR3DS1, LAG3, LAIR1, LGALS9, NRP1, PDCD1, PDCD1LG2, PVR, SIRPA, TDO2, TIGIT, TNFRSF14, TNFRSF18, TNFRSF25, TNFRSF4, TNFRSF8, TNFRSF9, TNFSF14, TNFSF15, TNFSF18, TNFSF4, TNFSF9, VSIR, VTCN1

Column: 432_2022_4285_MOESM6_ESM.xlsx-Sheet1-Table_S6_199_Structural_Variant_that_likely_encode_tumor-associated_antigens
Caption: Supplementary file6 (XLSX 16 KB)
Genes (194): ABCB1, ABCC2, ABHD6, ACSM1, ACTR3C, ADH1B, AHNAK, ALDH1A1, ALDOB, ALYREF, AMBP, ARID1A, ASPH, AVPI1, AXIN1, B4GALT5, BAZ1B, BCAM, BLTP1, C1S, C3, CAMKK2, CCDC28B, CCNA2, CCT3, CEBPG, CFTR, CHMP4B, CIB2, CLIC4, CLPTM1L, CLSTN3, CLU, CLYBL, CNGB1, COMMD9, CPS1, CS, CTIF, CUL4B, CYP20A1, CYP2C18, CYP2E1, CYP3A4, CYP3A5, DAPK2, DCDC2, DIPK1B, DNAJB1, DNM2, DOCK1, DOCK9, EIF3L, EPAS1, EPHX1, EYS, FAM222B, FGA, FGB, FGD4, FGFR2, FGFR3, FGG, FHIT, FLNB, FLOT2, FRMD8, FTCD, GCK, GCN1, GLUL, GNPTG, GPAM, GPATCH1, GPC3, GPC5, GPLD1, GTF2F2, GTF2H5, HAGH, HDAC4, HELLS, HMGCS2, HP, HSD17B14, IGSF23, ITGAV, ITPR2, JADE2, KDM2A, KIAA0319L, KIFC3, KMT5B, KNG1, MAP2, MAP3K13, MCC, MCF2L, MGMT, MGRN1, MICU1, MLLT10, MRPL48, MRTFA, MT1G, MTMR3, MYLK, NABP2, NF1, NFE2L2, NPLOC4, NT5DC2, NUP210L, OAF, PAK1, PAPPA2, PBRM1, PBXIP1, PC, PCCA, PDXDC1, PHF12, PLIN2, PLRG1, PPFIA1, PPP2R5C, PPP2R5E, PPP6R3, PRDX1, PRKACA, PRKCA, PRR14L, PSMB2, PTDSS2, RAB11FIP4, RAB6A, RAD51B, RALGAPA2, RBFOX2, RBP4, REG3A, RELN, RFC1, RNF213, RXRA, SDHC, SEC61A1, SEPTIN1, SERPINA1, SERPINC1, SFMBT1, SFPQ, SHANK2, SLC22A8, SLC25A26, SLC39A14, SLC8A1, SMN1, SMTN, SPAG9, SPEF2, ST7, STAT3, STK38, TACC3, TBC1D22A, TERT, TESK2, TEX2, TF, TFEB, THSD7B, TMEM169, TMIGD3, TMPRSS6, TRIM29, TRIO, TRIT1, TSHZ2, TWF2, UBA6, UBAC2, UGT1A6, WDR5, WDR88, WHRN, XRCC5, YBX2, ZBTB7B, ZC3H18, ZCCHC17, ZIC2, ZNF341, ZSCAN25

Column: 432_2022_4285_MOESM3_ESM.xlsx-Sheet1-Table_S3_Summary_of_immunogenic_cell_death_genes_collections
Caption: Supplementary file3 (XLSX 9 KB)
Genes (26): ANXA1, CALR, CXCL10, EIF2A, EIF2AK1, EIF2AK2, EIF2AK3, EIF2AK4, FPR1, HGF, HMGB1, IFNA1, IFNA2, IFNAR1, IFNAR2, IFNB1, IFNE, IFNK, IFNW1, LRP1, MET, P2RX7, P2RY2, PANX1, TLR3, TLR4
